Source: Rummagene, which extracts columns of genes from supplementary tables. Genes are given as human symbols even where the study used another organism, and not in the table's order.

Genes (15): CRABP1, CRABP2, CYP26A1, CYP26B1, FABP5, LRAT, RARA, RARB, RARG, RBP1, RBP4, RDH12, SP1, STRA6, TTR
Column: antioxidants-12-01921.nxml--Unnamed_0
Caption: found ADAM10 mRNA to be significantly upregulated relative to BACE1 in this AD dataset (**Table 5**)  ADAM- and BACE-family members in human AD. Upregulated mRNA levels are shown in red. Each gene includes log fold-change (logFC), p value, false discovery rate (FDR), and DE scoreADAM10PPARαSIRT1BACE1ADAM8ADAM9ADAM15ADAM12ADAM17ADAM19ADAM33ADAM11BACE2

Paper: PMC10669734
